Paper: PMC7744584
Gene lists read by software from the paper's tables and supplementary files (Rummagene). Names were converted to human gene symbols, whatever the organism studied; row order is not kept.

Column: 4280467.f2.xlsx-Sheet1-Unnamed_4
Caption: Supplementary Table 2: Orphan Diseases KEGG pathways enrichment  Click here for additional data file
Genes (854): BMS1 ABCD1 ALDH1A3 CD3G CA2 PDE3A FGF23 TUBB3 DCTN1 COL2A1 UMPS NOD2 CHUK FLT1 PDGFRB FGF3 ALDH4A1 TTN UBA1 TNFRSF1B LAMA1 NT5C2 SRP54 MTR GUCY2D STK4 MYH7 DDIT3 FGF16 NOTCH2 FSHB SEPSECS DGAT1 APC MYC PIK3R2 SDHD YWHAE ABCD4 ACP4 MAPKAPK3 CALM2 TSHB EGF SGCG LRAT ITPA COL4A4 LAMA3 IKBKB CARD11 IDH1 CREBBP DOCK2 TSC2 RARS2 CASP8 TP53 RFC2 ALDH6A1 WAS DRD2 FCGR3A CLDN10 EPHX1 WNT7A CTNND1 TSHR PRKAR1B ATP1A3 SEC63 FGF20 CANT1 IL7R HS6ST1 MMP2 MDM2 ENTPD1 CSF2RA DES IL7 GALNT3 AGK SLC2A2 SUCLA2 MYH2 DLD CTNNB1 F2 CTSB PDHB AMACR FGFR3 EGFR SUFU HEXA SRC BTK STT3A CD28 WNT10B ITCH ST3GAL3 IL21R GYS1 FGF9 KITLG OCRL ZAP70 DHFR MASP2 PLCD1 HSPD1 PIGA HMGCS2 MITF CEL G6PD ADAM17 TUBB8 B4GALT1 ABCB11 SMPD1 CYP1B1 PIK3CD JAM3 SMAD4 COL4A1 VWF IRAK4 GMPPA AMHR2 F5 RELN UGT1A1 GGT1 ALAS2 HGSNAT GRM1 PRKCD GNAQ FAS RDH5 KRAS SMS ATP6V0A4 TCOF1 CDKN1C ACADL NDUFA2 HRAS FTCD RYR2 PGM1 HSD17B10 ARSB RAF1 GUCY1A1 TAF13 LEP POP1 HIBCH WNT1 ABCC6 PC GNA14 BRCA1 ALDH5A1 GALE NEU1 TBP RRM2B ALDOA SULT2B1 BCL2 ITGA7 CREB1 SMC1A WNT4 FHIT G6PC1 HPD JAK2 PRKDC COL11A1 INS TXNL4A PDSS2 APOA1 ITGA6 GLUL EIF2AK3 ABCB6 ACTG1 INPPL1 SLC5A1 HPRT1 AVPR2 CACNB4 GCDH FZD4 ITGA3 ACVR1 SUCLG1 TYROBP ATP2A1 SLC27A4 IL11RA TUBA8 GALNS NOTCH1 TPM2 MAOA TYK2 ABCC2 LDHB BMP6 CAV3 ETV6 HBB STT3B ECHS1 SGCA MYH8 COL1A2 HAL CTNNA1 CBS TPI1 APOB ITGB3 RAD51 MMP9 DHH PRKAG2 GYS2 CTLA4 EPOR COL4A6 ATP4A ACO2 GNPAT CYP7B1 SMAD6 IFNGR1 HADH INPP5K MRE11 FLCN ERCC8 ODC1 CALR B3GAT3 PSENEN CFL2 FIP1L1 MAPT OSMR FGG FGF14 EHHADH DPYD ITPR2 CDKN1A AKT3 WNT5A KCNE3 PMM2 NFS1 IDS PPP1CB ENO3 AGXT CD59 RHO GDF5 NAIP VHL PIK3CA POMC GLI1 SLC2A1 AMH ABCA7 DAXX THOC2 ADA AARS2 GALC GBA1 CYBB NFKBIA XDH ACP5 RBM8A ASAH1 IGF1 SGCD FLNA LPL HMGCL ITGA8 NOS1 FPR1 NMNAT1 DCTN4 PCNA PRKACG CSNK1D DLL4 IHH GAD1 CYCS NFKB2 MPI DNM2 POLR3A PTPN11 IL6 FOXO1 OGG1 CPS1 IL2RG ASNS POLR3B CFH GNS GALK1 COX4I2 RAC2 C1QA GHR SNRPB LEPR ITGB2 CFTR PTCH2 PRSS1 ADCY5 NAGA NNT MPL SMO FBP1 PRLR ASL PDGFRA GNAI3 HLA-DRB1 DPM2 TNXB COX7B NT5E FZD5 PIKFYVE ATR CACNA1A CFI ALOX12B TGFBR1 CLCF1 MAP3K1 ATP2A2 MYD88 MDH2 GJA1 TFRC FUCA1 SERPINE1 PPARG TNFRSF11A IL12RB1 MANBA PFKM TAB2 TAF4B SLC25A4 RNASEH1 BAAT DSG1 GTF2E2 CREB3L1 GNAS CDK4 DCC DYNC2LI1 TUBB CSF1R DDC CYP27A1 CFD SRD5A2 CCND2 BUB1 NTRK3 GNAT2 DPYS GLB1 EARS2 KCNN4 ADAM10 DSP GRHPR EIF4A3 BCL10 SGSH GLUD1 HNF1B HSD11B1 GRIA3 RB1 MIF IL2RA GLI2 XIAP MEFV STAT3 GLS RYR1 BTRC TGFB1 TBXA2R B4GALT7 CACNA1D CTH DHDDS TH ATM CPT1A DAO COL17A1 AGTR2 CHRNA7 TJP2 RPN1 SRSF2 BMP2 RFC1 GAMT NFAT5 CACNA2D1 GATM ABCC8 MLH1 TYR ATIC NECTIN1 PPT1 CLDN1 CXCR4 ERBB3 DNM1L CDKN2A SGCB ABL1 LAMA2 MAP3K7 GK CD8A ARSA HLA-A FLNC WNT10A PSEN1 BMPR2 CPT2 FGFR2 MCEE CSF2RB IL12B COX15 RAC1 CDH1 CLDN16 MYH9 SNCA PSAT1 RASA1 TK2 PLA2G5 PAH FADD TUBB4A MC1R UPF3B TPO SLC4A4 UNG AGPAT2 LCT CDK6 GAA ITGA2B PYGM TNFSF11 PLA2G6 MAPK1 FXYD2 ACAT1 RUNX1 AR ATP2B3 GH1 ATP6V1B2 HLA-DRA KCNJ1 OXCT1 VAMP7 EMD CLDN19 TNFRSF1A AGA IKBKG NPR2 GNAO1 AASS PLOD3 MYLK IL23R ACADSB B3GALT6 AP2S1 DAG1 PPP2R1A IL21 HLA-DQA1 ACADS BDNF STX16 GALT GRIN1 JUP MME PIK3R1 FLNB FN1 ITK HSPB1 COL6A2 CACNA1C MTFMT LIFR MSN INPP5E PDHA1 HLA-DPB1 THPO MAP2K2 HNF1A MAN2B1 POLD1 TXNRD2 COL3A1 TRAF6 CSF3R FCGR2C FZD2 PRF1 NRAS AGPS CD40LG ALDH3A2 PTCH1 PNP GRK1 PHKB PTEN EPB41 RARB LAMB1 PIK3R5 IL10 PPP2R2B GLI3 NT5C3A RASGRP2 CUL4B HK1 LRP1 GCK MTOR OCLN PNPT1 ELN STX1B XYLT2 ARNT2 VEGFC AKR1D1 AP2M1 MYH14 HACD1 STX11 GDF6 PITX2 CRKL ACADM DIAPH1 IL12A MLYCD CHEK2 BRAF MCM4 SNAI2 MET GRID2 RPS20 ALDH18A1 B4GAT1 IFNGR2 CDKN1B POLR1A KDSR PAPSS2 KIT ACTB ABCA4 BMP4 LAMB2 MALT1 FOS NODAL ACE CYLD TRHR GLYCTK CLTC ADSL CTSK UPB1 LAMA5 PAX8 AIRE PLA2G4A LCK HADHA SHH PYCR2 PRPH2 CTSA WEE2 CRH DKC1 HLA-B ASS1 TAT SLC9A1 PARN CAT FGF10 SAT1 PYGL TUBB2B CPT1C SOS1 SLC4A1 PDGFB STK36 ADCY6 RET BTD GLA XYLT1 FLT3 FZD6 MSH3 JAK3 VARS2 TBK1 ADORA2A ARF1 KCNMA1 ITPR1 FCGR3B CYP7A1 CDC42 IFNAR2 AKT2 GANAB COL6A3 TCIRG1 COX6A1 CAD ITGB6 STUB1 BRCA2 ATP1A2 STAT5B IARS2 XPO1 PAFAH1B1 HSD11B2 TGFBR2 BIRC3 MAN1B1 PTPRC STX1A CHRM3 ALDOB MAP3K14 ABCA12 CACNA1S EIF2AK4 SEM1 STK11 MMP1 PLG INSR AICDA LAMP2 INHBA ATP1A1 EPO KCNQ1 IFNG DMD CLTCL1 EIF4G1 LDHA LARS2 ITGB4 CYP2C8 PKLR SLC9A3 DCLRE1C PPP2R5D LHB FGF5 SYNJ1 AKR1C4 AXIN2 GNAL CNTNAP1 IDH2 PRKAR1A HEXB ACOX1 NTRK1 COMP OGDH GP1BA C3 NAGLU PAX6 PRKACA ENPP1 GNB1 MYH11 GFPT1 SLC27A5 DDOST SI NEDD4L PDX1 LIPT1 CD40 DYNC1H1 PI4KA AMT RELA MAP3K20 DLAT MECOM ASPA H6PD MVK SBDS CXCR2 COX10 PRPS1 PLCB1 ABAT GRIN2A GYPC HSD17B4 TPM3 RIGI GUSB HCCS COL1A1 COL11A2 BMPR1A LMNA HYAL1 CACNA1G STAT1 MYH3 XRCC2 CAPN1 CBL POLE PIP5K1C COMT ABCB4 DNM1 GCNT2 GSN TYRP1 PLCB4 LAMC2 PRKCG LSS DGAT2 MYH6 LIPA AKT1 CAV1 RAB7A GPI MOGS LAMC3 MAPK10 TUBA1A MARS2 TYMP L1CAM TNFRSF10B COQ2 PTPRF LHCGR APC2 GNA11 CCND1 DYNC2H1 PLCG2 SMAD3 NOTCH3 GMPPB CYP2A6 TEK POLA1 IGF1R EDNRA WNT3 ABCA1 FH ARG1 EP300 RPS6KA3 LFNG SELENOI MASP1 NDUFS2 COL4A5 ATP6V0A2 DGKE CA8 NME7 SCP2 ALDH7A1 LAT FGFR1 IDUA ACSL4
